Source: Rummagene, which extracts columns of genes from supplementary tables. Genes are given as human symbols even where the study used another organism, and not in the table's order.

Genes (39): ASGR2, BID, CCL2, CCL5, CD40, CD47, CMPK2, CSF2, CXCL10, CXCL2, CXCL8, EGFR, EPHA2, ERBB2, FN1, FOS, HDAC11, IFIH1, IL17RA, IL1B, IL24, IL7R, IMPDH2, INSIG1, IRAK2, IRF7, ITGA5, LGALS9, MBTPS1, NCF2, NPC2, PARP12, PLSCR1, PTAFR, PTGS2, RIGI, SIRT2, STAT1, VWF
Column: Table1.docx-0-Target

Paper: PMC13539124
